Paper: PMC7789679
Source: Rummagene, which extracts columns of genes from supplementary tables. Genes are given as human symbols even where the study used another organism, and not in the table's order.

Column: 13287_2020_Article_2062.nxml--gene_ID
Caption: Proteins with a log2 fold-change > **1**  Proteins identified in secretomes of mesenchymal stromal cells stimulated with healthy, traumatic, or degenerative intervertebral disc conditioned medium or IL1-β, with a log2 fold-change > 1.5 (relative to the baseline control stimulation)CHADCILPFGAFGBDCNCTSBVCANACANLAMA1COMPPRG4IGHA1ABI3BPSTC2SERPINA1MMP1SRGNMAN1A1CXCL12B2MFNDC1SRPX2SEMA7ATIMP1FGGALBSERPINE2CLUCDH2LUMSRPXCOL7A1SPOCK1LTBP1TGFBISBSNFAM3CPXDNHTRA1CTHRC1HAPLN1BPIFB1APOA1COL4A1COL11A1MUC5BIGKCAPODIGHG1APCSIGLL5ADAMTS2ULBP2OGNEFEMP1IGFBP6OLFML3A2MLOXL2NEGR1SDF4BMP1CST3MMP14FBN1GALNT1CCDC80LTBP2HPXITIH1LGALS7; LGALS7BCLSTN1SMOC1ENO3VASNKRT16CFBIL6C3MMP10MYH7ALDH1A1LBPFABP1CHI3L1VCAM1CHI3L2TNC
Genes (84): A2M ABI3BP ACAN ADAMTS2 ALB ALDH1A1 APCS APOA1 APOD B2M BMP1 BPIFB1 C3 CCDC80 CDH2 CFB CHAD CHI3L1 CHI3L2 CILP CLSTN1 CLU COL11A1 COL4A1 COL7A1 COMP CST3 CTHRC1 CTSB CXCL12 DCN EFEMP1 ENO3 FABP1 FAM3C FBN1 FGA FGB FGG FNDC1 GALNT1 HAPLN1 HPX HTRA1 IGFBP6 IGLL5 IL6 ITIH1 KRT16 LAMA1 LBP LOXL2 LTBP1 LTBP2 LUM MAN1A1 MMP1 MMP10 MMP14 MUC5B MYH7 NEGR1 OGN OLFML3 PRG4 PXDN SBSN SDF4 SEMA7A SERPINA1 SERPINE2 SMOC1 SPOCK1 SRGN SRPX SRPX2 STC2 TGFBI TIMP1 TNC ULBP2 VASN VCAM1 VCAN

Column: 13287_2020_2062_MOESM3_ESM.docx-0-Supplementary_Table_1_MSC_secretome_following_healthy_CM_stimulation
Caption: Secretomes of MSCs treated with healthy, traumatic, degenerative IVD CM, or IL-**1**  Additional file 3 : Supplementary Table 1. MSC secretome following healthy CM stimulation. Supplementary Table 2. MSC secretome following traumatic CM stimulation. Supplementary Table 3. MSC secretome following degenerative CM stimulation. Supplementary Table 4. MSC secretome following IL-1β stimulation
Genes (220): A2M ABI3BP ACAN ACTBL2 ACTG1 ACTN1 ACTN4 ADAMTS2 AEBP1 AHNAK AKAP12 AKR1A1 ALDOA ANPEP ANXA1 ANXA2 ANXA6 APCS APOA1 APOD ARPC4 ATP5F1B B4GAT1 BASP1 BMP1 BPIFB1 C1S CALD1 CALM3 CALR CCDC80 CCN2 CD109 CD44 CDH11 CDH2 CFH CFL1 CHAD CHI3L1 CILP CILP2 CLSTN1 CLU COL11A1 COL1A2 COL2A1 COL4A1 COL5A1 COL5A2 COL6A1 COL6A2 COL6A3 COLEC12 COMP COTL1 CPA4 CSRP1 CST3 CTHRC1 CTSB CTSZ DAG1 DCN DLD DPYSL2 EDIL3 EEF2 EFEMP1 EMILIN1 ENO1 ENO2 EZR FBLN1 FGA FGB FH FKBP10 FLNA FLNB FLNC FN1 FSTL1 GALNT5 GAPDH GAS6 GBE1 GDI1 GDI2 GGH GLOD4 GM2A GNG12 GOLM1 GOT1 GOT2 GPI H4C1 HAPLN1 HMCN1 HNRNPA1L2 HNRNPA2B1 HNRNPK HSPA1B HSPA4 HSPA5 HSPA6 HSPA8 HSPB1 HSPD1 HSPE1 HSPG2 HTRA1 IDE IGFBP6 IGLL5 ILF3 INA IQGAP1 KCTD12 KRT1 KRT76 LAMA1 LAMB1 LAMC1 LAMP1 LDHA LDHB LGALS1 LIF LMNA LOX LOXL2 LRP1 LUM MAP4 MDH1 MDH2 MFGE8 MMP14 MSN MUC5B MVP MXRA8 MYH9 MYL6 NEGR1 NID1 NID2 NME1 NME2 NRP1 NUCB1 OGN OLFML3 P4HB PDIA3 PDIA6 PFN1 PKM PLEC POSTN POTEE PPIB PRDX3 PRDX4 PRDX6 PRG4 PRSS23 PSAP PSME1 PTX3 PXDN RBMX RCN1 RDX RPLP0 RRBP1 S100A11 S100A13 S100A16 S100A6 S100A9 SDF4 SELENBP1 SEMA7A SEPTIN11 SERPINE1 SERPINE2 SERPINH1 SFN SH3BGRL3 TAGLN TGFBI TIMP1 TIMP2 TKT TNC TPI1 TPM3 TPM4 TUBA1C TUBA4A TUBB TUBB2B TUBB4B TXNDC5 TXNRD1 UBE2NL UGDH ULBP2 VCAN VCL VCP VIM WDR1 YWHAB YWHAE YWHAG YWHAZ

Column: 13287_2020_2062_MOESM3_ESM.docx-1-Supplementary_Table_2_MSC_secretome_following_traumatic_CM_stimulation
Genes (177): ABI3BP ACAN ACTA1 ACTN4 ADAM9 AEBP1 ALB ALDH1A1 ANGPT1 ANXA1 APOA1 APOE APP ATP5F1A B2M BGN BMP1 C1R CALD1 CALR CCDC80 CCN2 CD109 CDH2 CEMIP CFB CFH CHAD CHI3L2 CILP CLEC11A CLIC1 CLSTN1 CLU COL11A1 COL14A1 COL2A1 COL4A2 COL5A1 COL5A2 COL6A1 COL6A2 COL6A3 COL7A1 COMP COTL1 CRLF1 CTHRC1 CTSA CTSB CTSD CTSL CXCL12 DCD DCN ECM1 EDIL3 EFEMP1 EFEMP2 EMILIN1 ENO1 ENO3 FABP1 FAM3C FBLN1 FBN1 FGA FGB FGG FN1 FNDC1 GALNT1 GALNT5 GANAB GAS6 GGH GLUD2 GOLM1 GPI H4C1 HMCN1 HPX HSP90AA1 HSP90B1 HSPB1 HSPD1 HSPE1 HSPG2 HTRA1 IGFBP7 IL6 ITIH1 LAMA1 LAMA4 LAMB1 LAMC1 LASP1 LBP LMNA LOXL2 LTBP1 LTBP2 LUM MAN1A1 MANBA MDH1 MDH2 MMP1 MMP10 MMP13 MMP2 MXRA8 MYH9 NID1 NID2 NRP1 NUCB1 NUCB2 OGN OLFML3 P4HB PDIA3 PDIA4 PDIA6 PFN1 PGK1 PKM PLEC PLG PLTP POSTN PRDX1 PRDX2 PRG4 PROS1 PRSS1 PRSS23 PTGDS PTK7 PXDN QSOX1 RCN1 S100A11 S100A6 SBSN SDF4 SEMA7A SEMG2 SERPINA1 SERPINE1 SERPINE2 SERPING1 SMOC1 SPOCK1 SPON2 SRGN SRPX SRPX2 STC2 TAGLN TGFB2 TGFBI THBS1 THBS2 TIMP1 TKT TNC TPI1 TPM4 TPP1 TUBA1C TUBB VASN VCAN VCL YWHAQ YWHAZ

Column: 13287_2020_2062_MOESM3_ESM.docx-2-Supplementary_Table_3_MSC_secretome_following_degenerative_CM_stimulation
Genes (220): ABI3BP ACAN ACTG1 ACTN4 ADAM9 AEBP1 AHNAK ALB ALDH1A1 ALDOA ANPEP ANXA2 ANXA5 APOE APP ATP5F1A B2M BGN BMP1 C1R C1S CALD1 CALR CCDC80 CCN1 CCN2 CD109 CD248 CDH11 CDH2 CEMIP CFB CFH CFL1 CHAD CHI3L1 CHI3L2 CILP CKM CLIC1 CLSTN1 CLU COL11A1 COL14A1 COL2A1 COL4A2 COL5A1 COL6A1 COL6A2 COL6A3 COL7A1 COMP COTL1 CRLF1 CTHRC1 CTSB CTSD CTSL CXCL12 DCN DSP ECM1 EDIL3 EEF2 EFEMP1 EFEMP2 EMILIN1 ENO1 ENO3 FAM3C FASN FBLN1 FBN1 FGA FGB FGG FLNA FN1 FNDC1 FSCN1 FSTL1 GALNT1 GALNT5 GANAB GAPDH GAS6 GDI2 GGH GLUD2 GNB4 GOLM1 GPI H2BC13 H4C1 HPX HSP90AA1 HSP90AB1 HSP90B1 HSPA5 HSPD1 HSPE1 HSPG2 HTRA1 IGFBP7 IL6 ITIH1 KRT1 KRT16 KRT17 KRT2 KRT5 KRT77 KRT78 KRT9 LAMA1 LAMB1 LAMB2 LAMC1 LASP1 LBP LDHA LDHB LGALS1 LGALS7 LMNA LOXL2 LTBP1 LTBP2 LUM MAN1A1 MANBA MDH1 MDH2 MMP1 MMP13 MMP2 MMP3 MSN MXRA8 MYH9 MYL6 MYO7B NID1 NID2 NUCB1 NUCB2 NUCLEOLIN OGN OLFML3 P4HB PDIA3 PDIA4 PDIA6 PFN1 PGK1 PKM PLEC PLG POSTN PPIB PRDX1 PRDX2 PRG4 PROS1 PRSS1 PRSS23 PSAP PTK7 PXDN QSOX1 RCN1 RPL7A RPLP0 RPSA RRBP1 S100A11 S100A6 S100A8 SBSN SEMA7A SEMG2 SERPINA1 SERPINE1 SERPINE2 SERPING1 SERPINH1 SFN SMOC1 SPOCK1 SPON2 SRGN SRPX SRPX2 STC2 TAGLN TAGLN2 TGFB2 TGFBI THBS1 THBS2 TIMP1 TKT TNC TPI1 TPM3 TPM4 TPP1 TTN TUBA1C TUBB TXNDC5 UBA52 VASN VCAM1 VCAN VCL VIM YWHAE YWHAQ YWHAZ

Column: 13287_2020_2062_MOESM3_ESM.docx-3-Supplementary_Table_4_MSC_secretome_following_IL-1β_stimulation
Genes (158): ABI3BP ACTG1 AHNAK ALDH1A1 ANPEP ANXA1 ANXA2 ANXA5 APOA1 APOE APP ATP5F1A B2M BMP1 C1R C1S C3 CALR CALU CCDC80 CD109 CD248 CDH2 CFB CFH CFL1 CHAD CHI3L1 CHI3L2 CILP CLSTN1 COL12A1 COL14A1 COL3A1 COL5A1 COL6A3 COL7A1 CRLF1 CTHRC1 CTSB CTSD CXCL12 EDIL3 EEF2 ENO1 ENO3 FABP1 FBLN1 FBN1 FGA FGB FGG FLNA FN1 FNDC1 FSTL1 GALNT1 GALNT5 GANAB GAPDH GAS6 GDI2 GNB4 GOLM1 GPI GSN H4C1 HEXA HPX HSP90AA1 HSP90AB1 HSP90B1 HSPA5 HSPD1 HSPE1 HSPG2 IL6 ITIH1 KRT1 KRT77 KRT78 LAMA1 LASP1 LBP LGALS1 LGALS3BP LGALS7 LMNA LOXL2 LRP1 LUM MAN1A1 MANBA MDH2 MMP1 MMP10 MMP13 MMP2 MMP3 MYH7 MYH9 MYL6 NID2 NUCB1 NUCB2 NUCLEOLIN OGN P4HB PDIA3 PDIA4 PDIA6 PFN1 PGK1 PKM PLEC PLG POSTN PRDX1 PRSS1 PTX3 PXDN QSOX1 RPL7A RRBP1 S100A11 SDF4 SEMG2 SERPINA1 SERPINE1 SERPINE2 SFN SMOC1 SRGN SRPX SRPX2 STC2 TAGLN TAGLN2 TGFB2 TGFBI TIMP1 TIMP2 TKT TNC TPM3 TPM4 TPP1 TUBA1C TUBB TXNDC5 UBA52 VASN VCAM1 VCL VIM YWHAE YWHAQ YWHAZ
